Paper: PMC9858061 (part 1 of 2)
Source: Rummagene, which extracts columns of genes from supplementary tables. Genes are given as human symbols even where the study used another organism, and not in the table's order.

Column: pone.0279356.s002.xlsx-Arkusz1-Gene_name
Caption: the significant SNPs for severe and resistant phenotypes were summarised in the S1 and **S2**  The lists of genes harbouring the significant SNPs for resistance to COVID-19.(XLSX)  Click here for additional data file
Genes (1194): AZI2, TPRG1, CRX, CD96, OSBPL3, HMCN2, DPY19L1, BCAS1, TNFRSF19, DNAH12, GNG7, SLC25A12, SGIP1, FOXK2, VAPB, PLGRKT, WHRN, GKAP1, TEX2, PHACTR4, SGSM1, MGLL, SEMA3A, AGAP1, ZFAND3, FUT9, FMN2, CCDC141, COX19, LRRC32, TMEM179, MBP, GRIN2B, TUBB4A, P2RY2, ZDHHC23, UBXN2A, CLEC2B, STK32A, CASP9, PDZD2, L3MBTL4, LUZP2, ATXN7L1, ESPNL, ACOT11, PREX2, MNDA, MSRA, VCL, ERP44, CHLSN, HS6ST2, RHOBTB1, COL4A4, TMEM260, SYCE3, EFNB1, UBE2A, WDR70, PPP2R2C, ISX, GGT5, RTF1, CYP20A1, SOX21, CHD2, CDCA7, PLXDC2, LIMCH1, FHL1, THSD4, FBLN2, KCND3, LINGO4, CASP5, POLD3, ATXN10, PDE9A, NUP35, CA8, CYP2W1, CECR2, PFAS, VPS41, KCNE4, ANKRD30A, TTC39B, CDKAL1, ROBO1, SOCS6, TOGARAM2, SCN5A, RFPL4AL1, ATP6V0D2, ZNF75D, FASTKD3, OGDHL, ALCAM, LTBP1, ERICH6B, NUDT6, DEPTOR, DPP10, NUP93, GDAP1, SNAP29, ANKH, NLGN1, CDH4, NFIC, GPR137B, DAB1, CSNK1E, RGPD3, NFIB, FAM114A1, ANXA13, SIPA1L2, TINCR, FAM220A, PPP1R9A, SPDYE1, PCDH11X, FOXK1, SLC7A2, GOLM1, RNFT2, PGLYRP4, CACNG7, NKAIN2, SELENOP, HTRA1, PIGN, PCSK5, HNF1B, SMU1, DNAJC28, TG, WBP1L, EYA2, ADAMTS3, MTA3, CSMD1, AMFR, EYA4, AKAP14, EIPR1, CEP112, SLCO5A1, CDH6, IKBKE, SSC4D, SGCD, ZDHHC11B, MYO18B, YAE1, VGLL4, GPN1, WTIP, DLGAP3, SPATA31H1, PRKN, RBFOX3, EYS, DNAH9, CCDC85C, RIMBP2, APTX, MROH5, DNAJB14, GRAMD4, KCNN1, DNAJC15, SERPINB11, DAB2IP, MED12L, MYH10, TSPAN8, NFIA, RELL1, ATP6V1E2, LCP1, PCSK4, SVOP, DMRT3, SNX27, AAMP, GPC6, KIF26B, SLC8A1, INCA1, RUNX1, CNTN5, SLC22A23, CAMTA1, MYO9B, ABLIM3, TMEM71, FARS2, CREBRF, KLHDC4, TRPV3, ZNF675, GALNT11, CDH20, RPL30, OPCML, TBC1D9, SLC39A11, DLGAP1, DDX60L, RYR3, PCLO, SNCG, MRPS2, ZNF638, INPP5D, ASB2, TDRKH, COL8A1, PATJ, FGD3, CDH2, ADGRG3, AGBL4, TPRX2, HACL2, DDX6, F5, PTPRD, LDB2, CPB1, SPTBN4, FAM178B, SIDT1, CCDC61, KCNQ4, RCC1, OAZ3, ALDH7A1, ITGB5, SPP2, ZNF568, ADGRD1, SENP7, CNTNAP5, TICAM1, CACNA1H, TRIB3, TMOD2, TRIM25, TCF12, TACC1, PCDH12, IL17RA, SPATS2L, DAAM2, COL5A1, IL36B, MYH11, ATP10A, RFTN1, TBC1D16, SMPX, GART, SPPL2A, PALM, ZFP64, NWD1, SEMA5A, TTC6, SPIB, LPIN1, ATXN1, ATP6V1C2, ADAP1, CTNNA3, JAKMIP3, WWOX, SLC15A5, PDILT, OVOL2, RCAN3, EVC, RYR2, HAPLN1, CDK6, PARVB, CNST, UIMC1, IL23R, MBOAT7, CADM2, MSRB3, ASPA, PDP1, ESPL1, MEX3C, SLC5A12, ACACA, CENPI, TMEM132D, SCARB1, TMEM164, USP10, THBS2, FAM107B, SMIM12, STYX, RNF150, NCOA5, GALNT9, SCFD2, PAM, EXD1, SHOC1, TSPAN2, RBPJ, PTPRT, NALF1, LRP1B, DOCK9, CDH13, RIN3, CASK, TMSB15B, SIN3A, PDE4D, DNAAF9, RBM6, TLCD4, AEBP2, PALLD, FAM149A, LOXL2, PLEKHN1, SAMHD1, PUDP, ABCC3, ACACB, RSPH1, SNX6, RARS2, TRAPPC9, SLC22A15, IARS1, NTRK3, KCNC3, WDR72, ENPP4, NFILZ, TSHB, LHFPL2, FRMPD4, PLK5, IQSEC1, PSD3, SH3D19, JPH1, ASMTL, NYAP2, SERPINF1, UMOD, ELP3, MIDEAS, GABRG3, SGCZ, ZNRF3, LIPI, ERICH5, MXRA7, METTL24, GJC1, NRXN1, NLRP3, DLGAP2, RNF34, DOCK2, KCNMB2, CSF2RA, FAT4, GAP43, YY1, TMC4, ARHGAP31, MDFIC2, DCC, DOP1B, NUP58, MYBPC2, CIDEA, DNAH6, SLC36A1, PDE4DIP, INAVA, ART3, MRGPRX1, FGF12, CABLES1, DPP6, RECK, ADCY2, CHST9, RAB11FIP3, STARD3NL, EVA1A, FUT2, PTPRG, KLHL42, RELCH, FERMT2, FAT1, CACNG5, AKIP1, MICAL2, SPHKAP, ADAM17, TSGA10IP, NTN1, UVSSA, FTO, EFCAB5, MGAM2, TNRC6B, MYLK4, GCNT3, GABBR2, TAS2R31, PCYT1A, GYPA, GPM6A, TSPAN14, BST1, VSIG10, OIP5, BARX2, DOCK1, KIAA0319, ABCB5, CSMD3, ZBTB16, XYLT1, HDDC2, STAP1, BTBD2, LMOD1, ADAMTSL3, NEIL3, RBM20, DYNC2I1, GLP2R, UMAD1, NDP, FRMPD1, ABRACL, SPIRE1, EDARADD, DMRT1, SVIL, RAD52, CYB5R3, ARRDC2, CUX1, CTNND2, SCN2A, PLA2G4C, ALDH1L1, GALNT18, FMO1, SUMF1, FHIT, GPC5, EGLN3, SLC17A8, TCTN2, ARHGEF3, MROH7, TMPRSS13, KSR2, CHST1, GNAL, YTHDF2, FLT3, SPON1, DENND2B, MOB3B, TEKTL1, PRKX, PRKCE, WAC, ZNF160, SAFB, ZNF468, SGK1, HCRTR2, GPATCH2, SNTG2, DACT2, CGNL1, SORBS2, KCNK13, PPM1H, ZDHHC22, LRRC43, ACTR3B, ZNF765, CMIP, ASTN2, ERC1, FNDC1, ZNF605, SRL, PPP1R36, SH3BGR, SH2D4B, VAX2, ZP3, PLXDC1, RAP1A, NTM, F13A1, CYBA, SYNE1, MESP2, RAD51B, PPFIBP2, CDH18, PFKP, CBX5, PSKH1, ADAMTS12, CRHR1, NTN4, NUDT5, THSD7A, GRIK4, GLDC, NUCB1, LRRN2, AMPH, DNER, MARVELD2, SUN1, NPAS3, HEATR4, CHRNA2, FGFR1, PLCB1, REV3L, TRIO, R3HCC1, AHNAK2, SLC7A7, HLCS, SMYD4, DENND2A, WWC1, MYRIP, ATP6V0A4, ICAM1, GMDS, MPST, RADIL, CNOT4, MVD, SLC6A20, RNF38, P2RX7, TEAD3, PMEL, TMPRSS9, AIF1L, GLYATL2, TNFSF12, SORCS2, CFAP61, GSE1, TMEM154, ENPP6, GABRR2, CTIF, C20orf203, C3orf22, CDK5RAP2, SYT16, RBFOX1, GASK1A, DOK6, KIAA0825, MYOM1, NHS, NDEL1, IL20RB, CACNA2D3, CARD18, EBP, ST8SIA6, CCDC154, RNF17, COMMD10, PTPRE, CSRNP3, ADAM12, ARHGAP8, MKLN1, KDM2B, KCNQ5, BICD1, ATP2B2, IL5RA, MEIOSIN, SH3KBP1, MYO16, PCCB, CRYBB2, NUMB, KANK3, SUCLA2, IGSF1, COBL, TXLNG, NADK, RAB30, NFE2, CD36, CD28, BANK1, IL1RAPL1, TDRD7, CELA3B, ZNF627, SLC9A2, ARMH4, LRCH1, TRIM29, GNA15, MAVS, TICRR, COX7A2L, FAM151A, CBR1, PALM2AKAP2, CA6, GRM7, SP100, TENM4, SLC27A6, EAPP, MAP4, MDGA1, BDKRB2, PTPRA, SRGAP3, PKHD1L1, PACRG, TOM1, NBPF8, PGGT1B, CLMN, NPIPB8, CCBE1, EMC1, RNF144B, GNAO1, HHIPL1, PAK5, PNKD, MINDY2, SKP2, TSPAN18, STAG2, MYOF, TMEM114, RASSF2, DACH2, SPAM1, PI4KA, SPDYE18, MEGF11, FBXL17, SLC61A1, FIG4, OR3A2, ZNF665, BIRC5, IDS, SETBP1, ADAMTS16, NTNG1, XIAP, MAN1B1, ALG1, PCDH17, ACP7, CLIP2, CCDC38, STARD13, XIRP2, MPPE1, SLC35F3, RNF152, PDE1A, COL25A1, TPD52L1, P3H3, ZNF391, MED13L, CAP2, KIRREL3, GNA12, CNTN4, NFKB1, DGKB, ACSS3, RNF125, HSD17B3, SIM2, ALK, SMOC2, ARPC2, NTAQ1, CTC1, PRIMA1, LIN52, KNDC1, PIERCE1, DDIAS, AKAIN1, CMC1, CFAP418, LTBP4, DENND3, ANK3, RNF145, HTT, BSG, RIC1, KCNIP4, CRYL1, SETD4, CELF2, FCMR, BMPER, MYO5B, PIGX, CATSPERD, OBSCN, OSBPL1A, CNTNAP2, TMPRSS2, CREB3L2, ATP11A, EFEMP2, SNX18, TSHZ2, PIEZO1, MARCHF1, GNG10, SLC13A1, RPS9, DMD, DCLK3, CLVS1, MIPEP, SPAG16, DLD, REPS2, RASGEF1B, ST8SIA2, PLCG2, SLC44A5, CYP21A2, PCDH15, WIPI2, ANKS1B, ETV7, MOB2, PANK1, CHST8, NAA16, GEM, ALDH1L2, ZFHX3, MRPL9, CDKL2, ABLIM1, FCRL1, CEP128, TBCA, MAPK10, NRP1, ADGB, ERBB3, BACH2, PECAM1, CDC42EP3, PRKCQ, CD5L, STK3, FRMD6, ADCY9, ACBD3, TRPM6, POC5, ATP9A, NLRP2, ADAMTSL5, DEPDC1B, MYO10, SPTLC2, SMYD1, ARFGAP3, BRAF, DNAH17, GMEB1, ADGRL2, SLC6A6, ZBTB38, CERS3, RORC, PRKCA, GSG1L, NCLN, CPXM2, RERE, OR2AG2, ZDHHC14, UBXN6, DNAJB6, FRAS1, RPH3AL, RIMS2, RIMS3, TTR, CPNE5, PADI4, SLC37A1, KIAA1671, AXIN2, ADAMTSL1, UNC13C, ATP8A2, ARHGAP27, CYP2B6, VIPR1, SEPTIN9, SAMSN1, FBXW10B, ARHGAP35, DELE1, IPO11, FAM9B, EXOC2, CCDC86, CD4, RAPGEF4, FARP2, MS4A5, PCDH9, POLR2D, VPS54, LAMB1, C8orf34, NCAM2, CDK13, POLE, ST6GALNAC3, PIP4K2B, ADGRE2, SDK1, LIPC, VKORC1L1, RASGRF2, TMEM44, CCDC33, HHAT, DRC1, FRMD4A, CCSER1, PACS1, PIGM, GLI2, CHRNA4, TNC, NUP210, ADH7, ZNF618, HPSE2, LGALS7B, HS3ST5, CDIN1, MAP3K21, HDAC9, PELI1, DGKG, ADCY7, SUCO, SLC2A9, SNED1, STK4, SLC12A7, MEF2A, EIF4G3, FER, SV2B, WDPCP, IGF2R, MYB, KIF18B, BPIFA3, ZNF184, SLC6A4, CCDC121, NCAPG2, CTSC, MACROD2, CPXM1, SYAP1, MAGI2, SLC29A4, RBM26, DSCAM, COL4A2, ARAP3, GSTM3, DYNC1I1, CHN2, MAML2, BCAT1, NDUFAF1, CTNNA2, CCN4, YWHAE, PXDN, PFKFB3, LRRC8C, SART1, SV2C, RGPD1, PRICKLE1, JPH3, RNF44, NUDCD1, TULP1, STX17, LMTK1, CRACDL, RPS6KA2, AFDN, FAT3, HECW1, SLC2A7, DNAAF11, ARHGAP45, ARHGAP15, GPRIN3, B4GALNT3, WNT7B, CCDC179, TESK2, TMBIM1, HCN2, PIEZO2, TRIM5, MTRES1, KCNN3, SGPP2, LMNB2, AKR1E2, SLIT2, UBASH3B, GTF2A2, RIN2, GALNT8, LAMC1, GNA14, IGF1R, PAX9, KLHL24, CWC25, VEGFC, ABTB3, GABRP, MRM3, TIAM1, LRPAP1, DAP, FAM117A, TRPM1, PLEKHG1, LRRC72, UBE2Z, CFAP206, ZCWPW2, AMMECR1L, MGAM, ROBO2, ZNG1A, CNBD1, PARP4, HLA-C, CSMD2, CCDC126, PACSIN2, GLI3, CXCL16, MGRN1, FRMD4B, SYNE3, PLB1, DISC1, SYNJ2, PLAC1, CCDC85A, TEX36, TIAM2, ALDH4A1, EML4, KCNG1, FAM53B, APOL6, PLD5, ROR1, CDH1, ADCY8, HHLA1, CD34, DHRSX, C12orf42, CALD1, RSRC1, PTBP3, DAPK1, PSMB2, AFF2, GABRA3, SF3B2, RMDN2, NXPH1, PTK2, SERPIND1, ADAMTS2, HYDIN, NLGN4X, SIN3B, VWF, COL27A1, SSH2, SLC25A35, SCN7A, ZNF512, RBBP7, EDIL3, CDH12, SERPINB5, IQUB, MRPL37, DNAJC6, ZDHHC2, CPAMD8, PLEKHA2, NAALADL2, RARS1, CNTN6, ROR2, SLC2A3, B3GALT5, LVRN, COLEC12, NVL, BABAM1, FAM13A, EXD3, GNAQ, RRAGD, ASIC2, CNPY1, ERC2, CLIP1, SCAMP5, SPANXN4, JMJD6, DYRK3, KCNH7, TMED3, AP1S3, VCAN, SLC24A3, ALKBH5, DLG2, MX1, SERINC5, AGBL1, CTBP2, LAMC3, AFG2A, MYO3A, INVS, LHPP, KALRN, GPBAR1, PLCB2, CALU, EMCN, SMARCA4, COL26A1, NXPH3, RBMS2, SNX25, RDX, CRIM1, SHANK2, PXT1, ANKFN1, TCF4, CERK, GABPB1, WNK1, BCL9L, CENPP, TPTE, HS3ST4, ANTXR2, CASD1, SLC2A12, ITPR1, SERPINB3, KMT2C, INTS3, UBR4, NUP50, FAAP24, RAD21L1, ADAMTS14, INTS9, USP9X, NUP88, ANO3, LARP4B, SYT9, LARS2, MRPS17, EEA1, RTN4RL1, MREG, TERF1, ARL15, ARID3A, NPAS1, ADSS1, NRF1, PTPN9, LMX1B, PTGER3, DNAH3, PKD1L2, SLC9C1, EVPL, HNRNPA1, APBB1IP, ZNF407, TAB3, AKAP1, SGMS2, CLHC1, TMEM132C, ENOX1, FMO4, USP22, GPM6B, CACNA1A, NSRP1, PID1, TMIGD3, COL6A2, ATP12A, DNMT1, CSGALNACT1, BAIAP2, LIG1, PITPNC1, TLN2, KCNK10, ZBTB8A, POU6F2, LGALS9, MYO1D, TBCE, ZRANB1, PLEKHG4B, KCTD1, IQSEC3, ARL13A

Column: pone.0279356.s002.xlsx-Arkusz1-Gene_ID
Genes (1201): CPXM2, DDX60L, RECK, GOLM1, ERP44, ADAMTSL1, WBP1L, EBP, NCLN, MYO16, BRAF, LAMB1, ALG1, UMAD1, ZNF468, NUDT6, CARD18, LRCH1, NBPF8, TSPAN18, DEPDC1B, UNC13C, ATXN1, DNAAF11, GNAO1, CRIM1, DAB2IP, CENPP, PCSK4, SPIRE1, CPAMD8, TRIO, RELL1, DHRSX, CCDC33, SCAMP5, ALDH1L1, UBE2A, RNF145, PAK5, LUZP2, HLA-DRA, TAS2R31, SERPIND1, ANXA13, PACRG, FAM9B, NUCB1, CACNA1H, EIF4G3, RERE, KCNK13, RBM26, EVPL, PCDH11X, CNOT4, FARS2, LVRN, CATSPERD, CACNG5, GGT5, CCBE1, NTN4, XYLT1, SV2B, BMPER, MYO1D, SOX21, BST1, GASK1A, FOXK1, MINDY2, STYX, NKAIN2, ETV7, CDIN1, ARFGAP3, P2RY2, EMCN, COBL, ICAM1, RIMBP2, SAMSN1, TULP1, ARHGEF3, PRKN, PTPRG, RSRC1, SMOC2, SHANK2, POC5, SLC35F3, NUP88, GLDC, SLC6A6, KCNQ4, TNFSF12, FER, RPS9, LINGO4, AIF1L, FAM53B, GNA12, TSHZ2, DNAJC6, SLC37A1, SMIM12, TPD52L1, NLRP2, RMDN2, TEX2, ART3, MED12L, SERPINF1, SSH2, SEMA5A, YWHAE, SGMS2, COL6A2, EXOC2, FERMT2, GKAP1, RPS6KA2, CCDC154, CHST8, NWD1, CHD2, SPTBN4, PLEKHN1, SCFD2, OR3A2, TRAPPC9, SCN2A, ATP6V0A4, MRPS2, MARVELD2, DCC, DOK6, RAB11FIP3, MREG, CGNL1, PTPRD, ACP7, KCNK10, MYH11, RORC, SLC2A9, GLP2R, CAP2, CALU, FMN2, KCNMB2, ROR2, TPRG1, SUN1, WTIP, ARID3A, DYRK3, TMC4, CASK, SUMF1, GEM, NPAS1, STAG2, CBX5, DMRT1, SLC39A11, ENPP4, CLVS1, PXDN, NTM, ADAMTSL3, GNG10, TMEM154, FUT2, CCDC141, P2RX7, PGLYRP4, KCNQ5, PMEL, TPTE, PLAC1, MRM3, CDK13, RFPL4AL1, TMSB15B, BTBD2, SETD4, IL17RA, ATP11A, EML4, STK4, TRPM1, CFAP61, HEATR4, MYO3A, R3HCC1, FARP2, PCDH12, WNT7B, GPRIN3, POLD3, SYNJ2, WWOX, SGPP2, OSBPL1A, KCNG1, WAC, YTHDF2, CACNA1A, MRPL37, PFAS, GJC1, DAB1, MAML2, TOGARAM2, PARP4, CAMTA1, PPM1H, VKORC1L1, TSPAN8, CYBA, CRHR1, MOB3B, BACH2, RBM20, KNDC1, ITPR1, NSRP1, GPATCH2, NXPH1, AEBP2, CHLSN, JPH1, PLEKHA2, DRC1, EXD3, PADI4, LOXL2, TMED3, GMEB1, NTAQ1, ADAM17, KLHL24, UMOD, TMPRSS2, GAP43, NRF1, SLC17A8, ADCY8, KDM2B, SLC9C1, NUDT5, AFDN, PALLD, CYP20A1, TNRC6B, PANK1, CCDC86, APOL6, BARX2, RDX, IL23R, NUMB, MESP2, SLC44A5, SLC15A5, CREB3L2, DELE1, VAPB, ZNF638, RGPD1, JPH3, SLC2A3, RGPD3, MEGF11, REPS2, DOCK2, OSBPL3, ZDHHC22, ATXN7L1, TG, CEP112, ZNF184, ATP9A, KCNC3, SLC6A20, HS3ST4, KIF18B, CCDC61, PECAM1, PIP4K2B, ZNF605, CACNA2D3, TMEM44, NFILZ, LAMC3, FBXW10B, MROH5, LAMC1, CYP21A2, PDILT, IQSEC1, RSPH1, GDAP1, WHRN, HCN2, CDH13, DENND2A, ADCY9, PSMB2, WNK1, PELI1, VGLL4, PLA2G4C, RBPJ, FAM220A, EYA2, GSE1, NFIC, APTX, MEX3C, FHL1, RCAN3, LGALS9, PLXDC1, DLGAP3, SYNE1, TERF1, TRIM5, RFTN1, SHOC1, OIP5, ADSS1, DEPTOR, ACSS3, NEIL3, PLD5, ARHGAP8, MAGI2, MSRA, GRAMD4, SPDYE18, TMEM114, ELP3, MTA3, MEIOSIN, CPXM1, FGFR1, STX17, GPC6, FAM107B, KMT2C, SNX27, SYNE3, HHAT, AMPH, PTK2, MRPS17, MVD, HYDIN, PFKFB3, ACACA, SH3KBP1, RBMS2, TEKTL1, MOB2, NDEL1, PCDH9, ANK3, RIN3, ALK, RADIL, KLHDC4, DAAM2, SRL, ISX, CLEC2B, ABCC3, KIRREL3, ADH7, FBLN2, NCOA5, GNAQ, SIN3B, RNF152, GALNT18, ZNF391, LRRC43, CDH6, NFIA, CDK6, COL25A1, RNFT2, GALNT11, WDR70, CDH18, TSPAN14, FAM13A, ST6GALNAC3, ACBD3, CACNG7, COLEC12, CD4, ANTXR2, ZRANB1, VSIG10, GCNT3, RUNX1, PHACTR4, PITPNC1, ARMH4, ADAMTS16, GABPB1, NUP210, IGF2R, COL4A4, HLA-DRB1, MYO18B, RASGEF1B, PLK5, SKP2, FTO, DENND3, RHOBTB1, PRKCA, SYT16, RARS1, RNF38, TUBB4A, CLIP1, LARS2, ZDHHC14, CHRNA2, ADAP1, ZDHHC23, RAB30, MTRES1, ZNF512, EFNB1, MGRN1, DACT2, CNTN5, CBR1, GSG1L, AAMP, VCAN, TCF12, SPDYE1, KRTAP5-5, FAM178B, DNAH6, AKR1E2, KIAA0319, CABLES1, HCRTR2, CD5L, TCF4, PAM, EGLN3, GLI3, SORCS2, CSGALNACT1, SOCS6, LTBP1, FNDC1, MAVS, PDE4D, ARRDC2, SAFB, PSKH1, RAPGEF4, IL5RA, C12orf42, CNTNAP2, ATP6V1E2, LRRC72, PDE4DIP, ZNF75D, SH3BGR, FCRL1, CHRNA4, ERICH5, INTS9, NDP, CECR2, IGSF1, NDUFAF1, RARS2, TNFRSF19, EVC, TMEM71, ITGB5, TEX36, THBS2, TMEM260, UBASH3B, SORBS2, SMU1, FAM149A, KCNIP4, MGAM, CASD1, RAD51B, CSNK1E, LMTK1, NTN1, MED13L, CLHC1, CSRNP3, ARL15, SIDT1, XIAP, PREX2, OPCML, RNF144B, CDH20, STK32A, ABLIM1, ARHGAP15, EDARADD, FGD3, FAT3, PRKCQ, KCNE4, DLGAP2, GABBR2, CTNNA2, SLCO5A1, PCSK5, SLC24A3, TTC6, PKHD1L1, DENND2B, PATJ, STARD3NL, NPIPB8, CCDC38, RNF125, SETBP1, SMYD4, MYBPC2, AKAIN1, DPY19L1, MGLL, RTN4RL1, CMC1, ZNF407, ANKRD30A, UBXN6, ZNF675, GALNT9, SLC8A1, SUCO, HAPLN1, WDPCP, ALDH7A1, STARD13, INVS, ADAMTS3, SIPA1L2, MXRA7, DNER, SYAP1, LPIN1, SCN7A, SLC22A15, DNAJC28, RAD21L1, RIMS2, FRMD4A, MAP3K21, CYP2W1, PLCG2, CD28, SVIL, LIMCH1, NUP35, F13A1, ASIC2, UBE2Z, GPM6B, ADAM12, PLCB1, TBC1D9, CD96, SPATA31H1, CERK, CDKL2, POLR2D, ARHGAP31, DOCK1, RBFOX1, EAPP, TACC1, CTNND2, PPP1R9A, DSCAM, PCLO, ROBO2, AGAP1, HHIPL1, RASGRF2, GSTM3, NCAM2, GNA14, HLCS, GLI2, DLD, KCND3, GRM7, AMMECR1L, ADGB, SLC61A1, RBM6, CFAP206, EVA1A, HLA-C, CXCL16, CPNE5, IPO11, TMPRSS13, ERICH6B, DPP10, CREBRF, CUX1, LARP4B, PIGM, ERC2, CDH4, ARHGAP45, KCNN1, TAB3, SERPINB11, BCAT1, DLG2, NLGN1, CLMN, ATP8A2, MROH7, SH3D19, OBSCN, MICAL2, AKAP14, ST8SIA6, CRYL1, EDIL3, HHLA1, SLC7A2, TCTN2, FMO4, SMPX, POU6F2, SLC13A1, LIPC, LIG1, CCSER1, AHNAK2, LMX1B, MDFIC2, FMO1, NALF1, MDGA1, PDZD2, EIPR1, ZNF665, ALDH4A1, PKD1L2, ZBTB16, GABRP, ACACB, FCMR, SCARB1, BABAM1, VIPR1, CTIF, NHS, SPANXN4, SNCG, AFG2A, FAM114A1, TSGA10IP, CTC1, CNST, KSR2, GNA15, CYP2B6, SPATS2L, FLT3, NADK, ARPC2, NFIB, MEF2A, ADAMTS14, CASP9, SLC2A7, SNX6, MACROD2, PAX9, GABRG3, TSPAN2, SELENOP, CDCA7, LHFPL2, TTR, NXPH3, DYNC1I1, SNTG2, DNAH17, VEGFC, LGALS7B, CTBP2, FAT1, DNAH9, DAP, DMD, RASSF2, MS4A5, CSF2RA, IGF1R, COMMD10, IDS, CSMD2, PIEZO1, LDB2, C8orf34, KANK3, ADGRE2, IL36B, SGK1, USP22, RPH3AL, KCNH7, PTGER3, DNAJC15, SENP7, ZCWPW2, ABRACL, ROR1, C20orf203, IL20RB, SLC9A2, GALNT8, SPTLC2, B4GALNT3, ZNF568, ENOX1, SLC6A4, ADAMTS2, CTNNA3, SV2C, OVOL2, SERPINB5, TOM1, TMEM164, JMJD6, F5, RNF17, SPHKAP, ADGRL2, SLC5A12, THSD7A, NYAP2, TLCD4-RWDD3, THSD4, HNF1B, RCC1, ADAMTSL5, POLE, PDE9A, PPP1R36, SERINC5, SPIB, PTPRT, PIEZO2, ST8SIA2, SH2D4B, DGKG, RBBP7, PCYT1A, TMEM132D, ZNF160, PUDP, MYRIP, VPS54, TICRR, SF3B2, TDRKH, SEMA3A, USP10, HMCN2, NUDCD1, GTF2A2, ALKBH5, NFKB1, OGDHL, DLGAP1, CMIP, PID1, PLEKHG1, MSRB3, FRMPD1, MRPL9, ANKH, LHPP, FAM151A, IL1RAPL1, DACH2, PLB1, PACSIN2, TRPM6, PARVB, COL8A1, TIAM2, ABTB3, SNX25, HLA-DPA1, GPBAR1, PRKCE, PLCB2, COL27A1, ZP3, JAKMIP3, USP9X, NUP58, ARL13A, KIF26B, TPRX2, BCAS1, SART1, L3MBTL4, TMEM132C, ZNF627, LIN52, DOP1B, COL26A1, ATP6V1C2, CNTN4, SP100, INAVA, PSD3, CRYBB2, TENM4, LRP1B, MIDEAS, PCDH17, ASPA, CPB1, PLGRKT, RELCH, SLC27A6, GART, DNAJB6, BCL9L, STK3, TESK2, FASTKD3, PACS1, MRGPRX1, BPIFA3, GRIK4, SLC36A1, TEAD3, BANK1, SPON1, NUP50, AFF2, MYLK4, LRPAP1, MNDA, DDX6, C3orf22, FIG4, PTPRE, KLHL42, MAN1B1, KIAA1671, TNC, SLC12A7, GPM6A, CWC25, TIAM1, COX19, AMFR, CERS3, DPP6, ALCAM, ADGRG3, METTL24, CCN4, CDKAL1, STAP1, FAT4, ATP2B2, ZBTB38, MYOM1, ANO3, CHST9, HS6ST2, FOXK2, PCDH15, CCDC126, ATP6V0D2, HDAC9, MYOF, NAALADL2, CADM2, BICD1, MPPE1, RIN2, ATXN10, FRMPD4, CD34, CENPI, ZFP64, PDP1, RIC1, SDK1, NAA16, LMOD1, OAZ3, LTBP4, ARHGAP35, RIMS3, HACL2, VPS41, EXD1, RNF150, SIN3A, SLC29A4, MGAM2, PLEKHG4B, RRAGD, SLC2A12, NUP93, P3H3, CFAP418, SVOP, ALDH1L2, ZNF618, KCNN3, GMDS, TSHB, PTPRA, SGCZ, SYCE3, RAD52, LIPI, PIGN, ANKS1B, RNF44, HNRNPA1, ADCY2, CSMD1, DNAJC25-GNG10, LRRN2, CEP128, MYB, UBXN2A, SAMHD1, GPC5, RYR3, SEPTIN9, XIRP2, VAX2, GPN1, PDE1A, SRGAP3, APBB1IP, KIAA0825, LRRC8C, RAP1A, ATP12A, WIPI2, EMC1, SGCD, FHIT, NCAPG2, CNBD1, FRMD4B, CRX, CALD1, SERPINB3, DNAJB14, TMOD2, MYO9B, SCN5A, UIMC1, PIGX, PTBP3, PPP2R2C, MARCHF1, SLC22A23, LRRC32, CASP5, DCLK3, CA6, VWF, GRIN2B, EFCAB5, HSD17B3, ZDHHC2, ZBTB8A, LMNB2, GYPA, CD36, EEA1, INPP5D, PALM2AKAP2, CDC42EP3, CCDC121, TVP23C-CDRT4, DGKB, VCL, ESPL1, SNAP29, SLIT2, AGBL4, ASTN2, ADCY7, SMYD1, PRICKLE1, SGIP1, SLC7A7, CDH1, CNTNAP5, TRPV3, UVSSA, DDIAS, IQSEC3, NRXN1, MYH10, NVL, TRIM25, CCDC179, HLA-DQA1, ERBB3, SYT9, FAM117A, ADGRD1, AP1S3, SPP2, ASMTL, CCDC85A, TBCA, RNF34, DNAH12, GABRA3, SGSM1, B3GALT5, CDK5RAP2, GNG7, WWC1, MKLN1, ZDHHC11B, CELA3B, DYNC2I1, MBOAT7, TRIM29, PALM, PXT1, INCA1, MAP4, COL5A1, LCP1, AGBL1, PRKX, ESPNL, PFKP, ARAP3, NTRK3, FGF12, IARS1, PPFIBP2, DNAAF9, NLRP3, CRACDL, PCCB, MPST, TBC1D16, COX7A2L, OR2AG2, RTF1, CA8, TTC39B, RPL30, IQUB, TMIGD3, ZFAND3, ZNF765, SUCLA2, CSMD3, PTPN9, INTS3, TINCR, HPSE2, REV3L, NPAS3, GNAL, CLIP2, HDDC2, ANKFN1, NLGN4X, TLN2, ROBO1, NTNG1, GPR137B, SPAM1, EYS, CELF2, AXIN2, TMPRSS9, FRAS1, GLYATL2, FUT9, ABLIM3, TMEM179, ASB2, DNAH3, CIDEA, MAPK10, PGGT1B, ARHGAP27, SNX18, BSG, TMBIM1, ZNG1A, BIRC5, ADAMTS12, SLC25A12, MBP, MYO10, YAE1, SLC25A35, DNMT1, COL4A2, CYB5R3, ACTR3B, PNKD, ACOT11, AKAP1, TBCE, FBXL17, CDH2, HS3ST5, EYA4, EFEMP2, CNTN6, ERC1, ATP10A, HTRA1, DISC1, TLCD4, PI4KA, NRP1, PIERCE1, MIPEP, ZNRF3, FRMD6, PLXDC2, TICAM1, PRIMA1, ZFHX3, ABCB5, SPAG16, HTT, SSC4D, SIM2, YY1, SMARCA4, DOCK9, SPPL2A, DMRT3, KALRN, AZI2, MYO5B, IKBKE, RBFOX3, AKIP1, CTSC, KCTD1, DAPK1, TRIB3, ENPP6, CHST1, RYR2, BAIAP2, CDH12, NFE2, MX1, HECW1, CCDC85C, SNED1, UBR4, CNPY1, GABRR2, BDKRB2, TXLNG, TDRD7, WDR72, FAAP24
